Paper: PMC4103078
Gene lists read by software from the paper's tables and supplementary files (Rummagene). Names were converted to human gene symbols, whatever the organism studied; row order is not kept.

Column: peerj-02-458-s002.docx-0-Position_in_vertebral_column; peerj-02-458-s001.docx-0-Position_in_vertebral_column
Caption: measured to calculate the femur lengths of the juvenile specimens of bone field 11.3. (**Table S2**)  Zyg/Fe ratios of MSF 5B, MSF 23 and SMNS 13200Table S2 shows the calculated ratio in percent between the zygapophyses length and the femur length of the referred specimens. The ratios within on specimen and compared to each other specimen follow a determined scheme of zygapohyseal length explaining the wide range between 12.5 and 28.3%. With the help of the ratios we were able to define a new proxy for the determination of a range of femur lengths for the juvenile MSF 11.3. specimens  Click here for additional data file
Genes (14): MAB21L3, C5, C3, DIO3, DIO2, C12orf57, ACKR2, C6, CENPX, C4A, UBA7, USE1, C7, C9
